Paper: PMC8620936
Gene lists read by software from the paper's tables and supplementary files (Rummagene). Names were converted to human gene symbols, whatever the organism studied; row order is not kept.

Column: jpm-11-01050.nxml--Basic_Molecular_Factors
Caption: circadian rhythms are organized into a complex hierarchical network of transcription-translation feedback loops [10] (**Table 1**)  Basic Molecular Factors Controlling Circadian RhythmsBasic Molecular Factors Controlling Circadian RhythmsCLOCKBMAL1PERCRYREV-ERBα/βRORαp300CBPMLL1Jarid1AEZH2Jmjd5SIRT1SIRT6SIRT3
Genes (9): BMAL1 CLOCK EP300 EZH2 KMT2A PER1 SIRT1 SIRT3 SIRT6
